Paper: PMC8376273
Source: Rummagene, which extracts columns of genes from supplementary tables. Genes are given as human symbols even where the study used another organism, and not in the table's order.

Column: hae-14-e009887-s002.xlsx-Supplementary_Table_VI-Supplementary_Table_VI_Canine_AF_vs_Human_AF
Genes (662): A2ML1, ABCA4, ABCB4, ABCD1, ABCD2, ABTB2, ACAN, ACTMAP, ADAMTS15, ADAMTS8, ADAMTSL4, ADCY6, ADCY8, ADGRD2, ADGRV1, ADIPOR1, ADK, AFP, AGBL4, AGO4, AGT, AGXT2, AHI1, AHSG, AKAP3, ALPK3, AMOTL2, ANGPTL8, ANKRD29, ANO7, ANO9, APOBEC2, AQP4, ARAP1, ARAP3, AREL1, ARHGAP17, ARHGAP26, ARHGEF1, ARHGEF15, ARPP21, ASF1B, ASPN, ASTN2, ATP13A1, ATP1B1, ATP1B4, ATP6V0A1, ATXN2L, BAAT, BCAS3, BEST1, BHMT2, BICD1, BMP10, BRINP2, BRWD1, BTG3, BTLA, BUB1, C11orf24, C1QTNF12, C1orf21, CACNA1H, CACNA1S, CACNB2, CACYBP, CADM1, CADM2, CALM2, CAMK1G, CAMTA2, CAPN14, CAPN9, CAPS2, CARD11, CARMIL2, CATSPER1, CBLB, CC2D2A, CCDC107, CCDC125, CCDC141, CCDC18, CCDC27, CCDC6, CCDC60, CCDC62, CCDC85B, CCN5, CCND1, CCR4, CCR6, CD163, CD177, CD2, CD79A, CD96, CDC14A, CDC45, CDH10, CDH12, CDH16, CDH22, CDHR1, CDK1, CDK18, CDK8, CELSR2, CEMIP, CEP43, CHD5, CHODL, CHRNA4, CIMAP1B, CIMAP3, CIMIP2B, CKAP4, CLCN7, CLEC16A, CLEC4F, CLNK, CLSPN, CMTM5, CNIH4, CNNM2, CNR2, CNTN1, CNTN3, COA8, COL10A1, COL23A1, COL28A1, COL8A2, COL9A1, COLEC10, COMP, COX17, COX7A2, CPNE5, CPT1A, CREG2, CRYBG2, CSGALNACT1, CTNS, CTPS2, CTSE, CUL9, CX3CR1, CXCR6, CYB5B, CYSTM1, DAB2IP, DAG1, DBI, DCBLD2, DCDC2, DDR1, DGCR2, DGKI, DGKZ, DHDDS, DLG2, DLX5, DLX6, DMKN, DNAAF11, DNAH11, DNER, DNMT3B, DPYS, DPYSL4, DUSP3, E2F2, ECT2L, EDN2, EEF1AKMT2, EEF2K, EFHC2, EGF, EGFL6, EGLN3, EPHA5, EPN3, ESR2, ETNPPL, ETV5, EXO1, EXOC3L1, EYA4, F5, FAAP100, FABP6, FAM120B, FAM124A, FAM177A1, FAM216A, FAM222A, FAP, FBH1, FBRSL1, FBXO10, FBXO41, FBXO42, FCRL1, FCRL5, FEM1B, FETUB, FEZ2, FGF14, FGF5, FGFR2, FGFR4, FHIP2B, FLACC1, FLNC, FMO1, FNBP1L, FNBP4, FNDC4, FOXS1, FSTL3, FYB2, GABRA4, GABRA5, GABRB3, GABRD, GAK, GAL, GALNT14, GATD1, GATM, GBF1, GFI1B, GFOD1, GFRA3, GHRH, GINS2, GLP1R, GLRX2, GNA12, GNAO1, GOLGA3, GPC2, GPD2, GPR55, GPSM2, GRIA1, GRIA2, GRID1, GRIK2, GRIK3, GRIN2D, GRIP1, GRM1, GRM8, GSE1, GTPBP1, GYS1, GZMA, HACL1, HADH, HAPLN1, HDAC4, HKDC1, HLA-DOA, HLF, HM13, HMGCS2, HSDL2, HSF2, HSPA1A, HSPB7, HYAL4, IFT27, IGDCC4, IGFBP6, IGSF22, IL1R2, IL1RAPL1, IL26, IL33R, IL5RA, IL6R, INF2, INHA, INPP4A, INTS1, IRS2, IRX4, JAK3, JCAD, KCNA6, KCNJ3, KCNK3, KCNQ4, KCNQ5, KDF1, KDM6A, KIAA0319, KIAA1217, KIF17, KIF21A, KIFC2, KLF17, KLHL14, KLHL17, KLHL21, KLHL25, KLHL35, KLRB1, KNG1, KRABD3, KRT81, KSR2, KY, L3MBTL4, LAD1, LAMB2, LAMB3, LAMB4, LAPTM4B, LBR, LCLAT1, LDHD, LEFTY2, LENG8, LGALS3, LGI3, LGI4, LGR4, LINGO1, LMAN2L, LMX1A, LNP1, LONRF3, LOXHD1, LOXL4, LPP, LRATD1, LRP1B, LRRC34, LRRC7, LTF, LUZP2, LYVE1, MACC1, MAL, MAP1B, MAP4K2, MAPK12, MARCHF11, MARCHF4, MARCO, MAST2, MATK, MBD5, MCHR1, MCPH1, MDN1, MED21, MELK, MFSD12, MFSD6L, MGAM2, MGAT4C, MGRN1, MICAL2, MIP, MLH3, MOGS, MPC1, MPP3, MPZ, MRO, MRTFB, MS4A1, MS4A4A, MTCL1, MTFP1, MTR, MTUS2, MYO16, MYO1H, MYORG, NACC1, NAV2, NDOR1, NECAB1, NFASC, NFIC, NHLRC3, NIM1K, NME8, NOS1, NPAS2, NPC2, NPHS1, NPPA, NPTX2, NR2F1, NRBP2, NRG3, NRXN1, NT5C2, NTM, NUDT14, NUGGC, OLA1, OMG, ONECUT2, OPHN1, OR6C2, ORAI2, ORC6, ORMDL2, OSBPL7, P2RY2, PALLD, PAPPA2, PAQR4, PAQR5, PARP8, PBXIP1, PCBP3, PCDH12, PCDH15, PCNT, PCNX3, PCSK7, PDE4D, PEG10, PGR, PHYHD1, PI4KA, PIP5K1C, PITPNM1, PKD2L2, PKMYT1, PKP1, PLA2G2D, PLCH1, PLCH2, PLD1, PLEKHH1, PLEKHM2, PLK1, PLP1, PLXND1, PNKP, PNMA6A, PNP, POF1B, PON2, POPDC1, POU2AF1, PPEF1, PPM1L, PPM1N, PPP1R12B, PPP1R1C, PPP2CA, PPP4R4, PPP6R1, PRDX6, PRICKLE3, PRIMA1, PRKCE, PRKCH, PRKCQ, PROB1, PROSER2, PRR16, PRR19, PRR32, PRUNE2, PTER, PTHLH, PTP4A2, PTPRN, PTPRQ, PTPRR, PTTG1, PYCR1, QSOX2, RAB26, RAB28, RAB6B, RALGAPA2, RALGPS2, RALYL, RAP1GAP2, RARB, RASAL3, RASGRP3, RBFOX1, RBM20, RDH16, RERE, REV1, RFLNB, RFX5, RGS11, RGS20, RHBDL3, RNF212, RNF216, RTL9, RUSF1, SAA2, SACS, SAMD3, SBF1, SBK1, SCGN, SELENBP1, SEMA4B, SEMA6B, SERPINB7, SERPIND1, SERPINI2, SESTD1, SFTPC, SGMS1, SGO2, SH2D5, SH3GL3, SH3YL1, SLC12A4, SLC15A2, SLC16A14, SLC16A3, SLC17A3, SLC19A2, SLC1A3, SLC1A4, SLC22A14, SLC25A44, SLC25A48, SLC25A5, SLC26A9, SLC34A2, SLC38A12, SLC39A7, SLC41A1, SLC4A2, SLC5A3, SLC5A6, SLC60A1, SLC6A20, SLC6A5, SLC7A1, SLC7A5, SLC9A1, SLCO1C1, SLCO5A1, SLF1, SLITRK3, SMTNL2, SNAPC1, SNRNP48, SNX22, SOAT1, SORBS2, SORBS3, SORCS1, SOSTDC1, SOX5, SPAM1, SPINK2, SRARP, SRC, ST3GAL2, ST7L, STING1, STK11IP, STK31, STK38, STXBP5L, SUGP2, SUSD2, SYNPR, SYT10, SYT12, SYT6, TDRD9, TECPR1, TECTA, TENT5A, TENT5B, TFAM, TFRC, TGM2, THBS4, THSD7B, TINAG, TM6SF1, TM6SF2, TMBIM1, TMC8, TMCC2, TMEM130, TMEM132C, TMEM176A, TMEM229A, TMEM40, TMEM63B, TMTC1, TNFAIP6, TNK2, TNNC1, TNNT1, TOGARAM2, TOPORS, TRIM52, TRIM67, TRPC6, TSPEAR, TTBK1, TTC8, TTF1, TTK, TXK, TYK2, UAP1L1, UBASH3A, UBE2O, UBIAD1, UNC80, URI1, USH1C, USH1G, USP31, USP38, USP54, VDAC1, VEGFA, VENTX, VEZF1, VOPP1, VPS13A, VPS29, VWA5B1, WDFY4, WDR49, WDR70, WFS1, WIZ, WNT6, WSCD2, XIRP1, YWHAQ, ZBTB44, ZBTB7B, ZCCHC2, ZMYND15, ZNF248, ZNF518B, ZNF57, ZNF618, ZNF831, ZNRF2
